Gene lists read by software from the paper's tables and supplementary files (Rummagene). Names were converted to human gene symbols, whatever the organism studied; row order is not kept.

Genes (14): AGGF1 AKAP8L DGCR8 DKC1 DROSHA EFTUD2 EIF3D EIF4G2 FAM120A FASTKD2 FASTKD4 ILF3 NKRF SMNDC1
Column: pcbi.1006078.s009.docx-0-RBP
Caption: K-mer overrepresentation results [3] for k = 4,5,6,7,8,9 on these RBPs are shown in **S3 Table**  Best k-mer found for all RBPs considered.For each RBP, the z-score is given for the k-mer with the maximal value of Z-score*k.(DOCX)  Click here for additional data file

Genes (7): AGGF1 AKAP8L DKC1 EFTUD2 EIF3D EIF4G1 ILF3
Column: pcbi.1006078.s008.docx-0-RBP
Caption: found motifs for several proteins, with results dependent on the choice of options (see **S2 Table**)  Comparison of RBP motifs found per graph transformation option and DBSCAN threshold.(DOCX)  Click here for additional data file

Paper: PMC5892938
